Paper: PMC12839701
Gene lists read by software from the paper's tables and supplementary files (Rummagene). Names were converted to human gene symbols, whatever the organism studied; row order is not kept.

Column: cells-15-00152.nxml-Table_1-Gene
Genes (23): GAPDH RAMP2 IL6 F3 THBD IL1B SOX17 CDH5 ANGPT1 EDNRB HPGD KLF2 S1PR1 CD36 CALCRL NOS3 KLF4 KDR TEK ACKR1 ICAM1 PECAM1 PROCR
